Gene lists read by software from the paper's tables and supplementary files (Rummagene). Names were converted to human gene symbols, whatever the organism studied; row order is not kept.

Genes (5): CXCL8 TLR2 IRF8 MAPK1 CD86
Column: 12891_2025_9132_MOESM2_ESM.docx-0-Genes

Paper: PMC12403381
